Paper: PMC9730878
Source: Rummagene, which extracts columns of genes from supplementary tables. Genes are given as human symbols even where the study used another organism, and not in the table's order.

Column: Data_Sheet_1.docx-0-Genes
Caption: information of all genes which were designed by primer 5.0 software are presented in **Supplementary Table S1**  Click here for additional data file
Genes (16): SLC38A2 SLC27A4 SLC2A1 SLC38A1 FABP4 SLC38A4 SLC2A3 NOS3 GAPDH SOD1 SLC27A1 LEP CAT HSPA1A VEGFA SLC2A4
